Paper: PMC11612406
Source: Rummagene, which extracts columns of genes from supplementary tables. Genes are given as human symbols even where the study used another organism, and not in the table's order.

Column: 12276_2024_1338_MOESM1_ESM.pdf-3-Gene
Genes (8): DMD, DNAH7, FAT3, GSE1, GTSE1, SMS, VCF2, ZRANB3
